Paper: PMC10758337
Source: Rummagene, which extracts columns of genes from supplementary tables. Genes are given as human symbols even where the study used another organism, and not in the table's order.

Column: PHY2-12-e15897-s002.xlsx-Input_FA_KEGG-Unnamed_1
Caption: being SLK phosphorylation motifs, potential SLK phosphorylation sites were identified in 4352 proteins (Table **S1**)  Table S1  Click here for additional data file
Genes (419): ABCB4, ACTB, ACTC1, ACTG1, ACTN1, ACTN2, ACTN3, ACTN4, ACTR2, ACTR3, ADAM10, ADAM17, ADAM9, ADD1, ADGRB1, ADGRE5, AFAP1, AHNAK, AIF1L, AJUBA, AKAP12, ALCAM, ALKBH6, ALOX15B, ANXA1, ANXA5, ANXA6, APBB1IP, ARF1, ARF6, ARHGAP22, ARHGAP24, ARHGAP26, ARHGAP31, ARHGEF2, ARHGEF7, ARL14EP, ARL2, ARMC5, ARPC1B, ARPC2, ARPC3, ARPC5, ARPC5L, ASAP3, ATAT1, ATP6V0C, AVIL, B2M, BCAR1, BCAR3, BSG, CALR, CAP1, CAPN1, CAPN2, CAPN5, CASK, CASS4, CAT, CAV1, CAV2, CAV3, CBL, CD151, CD44, CD46, CD59, CD81, CD9, CD99, CD99L2, CDC42, CDC42EP1, CDH13, CDH2, CFL1, CHP1, CLASP1, CLASP2, CLTC, CNN1, CNN2, CNN3, CORO1B, CORO1C, CORO2B, CPNE3, CSPG4, CSRP1, CSRP2, CTNNA1, CTNNB1, CTTN, CYBA, CYFIP1, DAB2, DAG1, DCAF6, DCTN4, DDR2, DIXDC1, DLC1, DNM2, DOCK7, DPP4, DST, EFNB2, EFS, EGFR, EHD3, ENAH, ENG, EPB41L2, EPB41L5, EPHA2, EVL, EZR, FAM107A, FAP, FAT1, FBLIM1, FBLN7, FERMT1, FERMT2, FES, FGFR3, FHL1, FHL2, FHL3, FLII, FLNA, FLNB, FLNC, FLOT1, FLOT2, FLRT2, FLRT3, FLT1, FOCAD, FZD1, FZD2, G3BP1, GAK, GDI2, GIT1, GIT2, GJA1, GNA12, GNA13, GNB2, GRB7, GSN, HACD3, HCK, HMGA1, HNRNPK, HSP90B1, HSPA1A, HSPA1B, HSPA5, HSPA8, HSPA9, HSPB1, HSPG2, HYOU1, ICAM1, IGF2R, IL16, IL33R, ILK, INPP5E, IQGAP1, IRF2, ITGA1, ITGA11, ITGA2, ITGA2B, ITGA3, ITGA4, ITGA5, ITGA6, ITGA8, ITGAV, ITGB1, ITGB2, ITGB3, ITGB4, ITGB5, ITGB6, ITGB7, ITGB8, ITGBL1, JAK1, JAK2, JUP, KIF23, KLF11, KRAS, L1CAM, LAMTOR3, LAP3, LASP1, LAYN, LCP1, LIMA1, LIMD1, LIMK1, LIMS1, LIMS2, LIMS3, LIMS4, LMLN, LMO7, LPP, LPXN, LRP1, MAP2K1, MAP2K2, MAP4K4, MAPK1, MAPK3, MAPRE1, MAPRE2, MARCKS, MCAM, MDC1, MISP, MME, MMP14, MPRIP, MPZL1, MRC2, MSN, MTF2, MYH9, NCKAP1, NCSTN, NECTIN2, NEDD9, NEXN, NFASC, NHERF2, NHS, NOX4, NPHS1, NPM1, NRP1, NUMB, OPRM1, P4HB, PABPC1, PACSIN2, PAK1, PAK4, PALLD, PARVA, PARVB, PARVG, PCBP2, PDCD6IP, PDGFRB, PDIA3, PDLIM1, PDLIM7, PDPK1, PEAK1, PEAK3, PFN1, PGM5, PHLDB2, PI4KA, PIP5K1A, PIP5K1C, PLAU, PLAUR, PLEC, PPFIA1, PPFIBP1, PPIA, PPIB, PPP1CB, PPP1CC, PPP1R12A, PRAG1, PRKAR2A, PROCR, PRUNE1, PTK2, PTK2B, PTK7, PTPN12, PTPRA, PTPRC, PVR, PXN, RAB10, RAB21, RAC1, RAC2, RALA, RDX, REXO2, RHOA, RHOB, RHOG, RHOU, RND3, RPL10A, RPL12, RPL13A, RPL18, RPL19, RPL22, RPL23, RPL27, RPL3, RPL30, RPL31, RPL37A, RPL38, RPL4, RPL5, RPL6, RPL7, RPL7A, RPL8, RPL9, RPLP0, RPLP1, RPLP2, RPS10, RPS11, RPS13, RPS14, RPS15, RPS16, RPS17, RPS18, RPS19, RPS2, RPS29, RPS3, RPS3A, RPS4X, RPS5, RPS7, RPS8, RPS9, RRAS, RRAS2, RSU1, S100A7, SCARB2, SCARF2, SDC4, SDCBP, SENP1, SH3KBP1, SHROOM4, SLA, SLC4A2, SLC6A4, SLC9A1, SNAP23, SNTB1, SNTB2, SORBS1, SORBS2, SORBS3, SPRY4, SRC, SRP68, STARD8, STX16, SVIL, SYNE2, SYNPO2, TADA1, TEK, TES, TGFB1I1, TGM2, THSD1, THY1, TLE2, TLN1, TLN2, TM4SF20, TNC, TNFSF13B, TNS1, TNS2, TNS3, TNS4, TPM4, TRIOBP, TRIP6, TRPV4, TSPAN4, TSPAN9, TWF1, UBOX5, USP33, VASP, VCL, VIM, WASF1, XIRP1, XIRP2, YES1, YWHAB, YWHAE, YWHAG, YWHAQ, YWHAZ, ZFYVE21, ZNF185, ZYX

Column: PHY2-12-e15897-s002.xlsx-Input_FA_KEGG-Unnamed_3
Caption: being SLK phosphorylation motifs, potential SLK phosphorylation sites were identified in 4352 proteins (Table **S1**)  Table S1  Click here for additional data file
Genes (203): ACTB, ACTG1, ACTN1, ACTN4, AKT1, AKT2, AKT3, ARHGAP35, ARHGAP5, BAD, BCAR1, BCL2, BIRC2, BIRC3, BRAF, BUB1B-PAK6, CAPN2, CAV1, CAV2, CAV3, CCND1, CCND2, CCND3, CDC42, CHAD, COL1A1, COL1A2, COL2A1, COL4A1, COL4A2, COL4A3, COL4A4, COL4A5, COL4A6, COL6A1, COL6A2, COL6A3, COL6A5, COL6A6, COL9A1, COL9A2, COL9A3, COMP, CRK, CRKL, CTNNB1, DIAPH1, DOCK1, EGF, EGFR, ELK1, EMP1, EMP2, ERBB2, FLNA, FLNB, FLNC, FLT1, FLT4, FN1, FYN, GRB2, GSK3B, HGF, HRAS, IBSP, IGF1, IGF1R, ILK, ITGA1, ITGA10, ITGA11, ITGA2, ITGA2B, ITGA3, ITGA4, ITGA5, ITGA6, ITGA7, ITGA8, ITGA9, ITGAV, ITGB1, ITGB3, ITGB4, ITGB5, ITGB6, ITGB7, ITGB8, JUN, KDR, LAMA1, LAMA2, LAMA3, LAMA4, LAMA5, LAMB1, LAMB2, LAMB3, LAMB4, LAMC1, LAMC2, LAMC3, MAP2K1, MAPK1, MAPK10, MAPK3, MAPK8, MAPK9, MET, MYL10, MYL11, MYL12A, MYL12B, MYL2, MYL5, MYL7, MYL9, MYLK, MYLK2, MYLK3, MYLK4, PAK1, PAK2, PAK3, PAK4, PAK5, PAK6, PARVA, PARVB, PARVG, PDGFA, PDGFB, PDGFC, PDGFD, PDGFRA, PDGFRB, PDPK1, PGF, PIK3CA, PIK3CB, PIK3CD, PIK3R1, PIK3R2, PIK3R3, PIP5K1A, PIP5K1B, PIP5K1C, PPP1CA, PPP1CB, PPP1CC, PPP1R12A, PPP1R12B, PPP1R12C, PRKCA, PRKCB, PRKCG, PTEN, PTK2, PXN, RAC1, RAC2, RAC3, RAF1, RAP1A, RAP1B, RAPGEF1, RASGRF1, RELN, RHOA, ROCK1, ROCK2, SHC1, SHC2, SHC3, SHC4, SOS1, SOS2, SPP1, SRC, THBS1, THBS2, THBS3, THBS4, TLN1, TLN2, TNC, TNN, TNR, TNXB, VASP, VAV1, VAV2, VAV3, VCL, VEGFA, VEGFB, VEGFC, VEGFD, VTN, VWF, XIAP, ZYX
